Gene lists read by software from the paper's tables and supplementary files (Rummagene). Names were converted to human gene symbols, whatever the organism studied; row order is not kept.

Genes (5): ABCB11, CYP7A1, GAPDH, NR1H4, SLC10A1
Column: 8827955.f1.docx-5-Gene
Caption: Table S1: the MRM acquisition parameters of bile acids and internal standards. The declustering potential (DP), collision energies (CE), collision cell exit potential (CXP), and entrance potential (EP) were showed. Table S2: linearity data and limits of detection (LOD) of bile acids in serum samples. Table S3: linearity data and limits of detection (LOD) of bile acids in liver samples. Table S4: precision, accuracy, and recovery data of bile acids in rat serum samples. Table S5: precision, accuracy, and recovery data of bile acids in rat liver samples. Table S6: PCR for the subsequent genes with the corresponding primers  Click here for additional data file

Paper: PMC7679202
